Paper: PMC8872453
Gene lists read by software from the paper's tables and supplementary files (Rummagene). Names were converted to human gene symbols, whatever the organism studied; row order is not kept.

Column: genes-13-00198.nxml--Human
Caption: on the rapid recruitment of the KU heterodimer (along with DNA-PK in mammalian cells; **Table 1**)  Repair factors in Saccharomyces. cerevisiae, functions and orthologs in Schizosaccharomyces. pombe and humansKU70KU80DNA-PKcsXRCC4NHEJ1 (XLF)LIG4(Ligase IV)MRE11RAD50NBS1CTIPDNA2BLMEXO1RAD51RAD52ERCC4ERCC1TP53BP1(53BP1)ATMATRCHEK1
Genes (19): RAD51, ATM, RAD52, XRCC4, TP53BP1, BLM, RAD50, MRE11, RBBP8, XRCC6, LIG4, ERCC4, EXO1, ATR, PRKDC, ERCC1, CHEK1, XRCC5, DNA2
